Paper: PMC6286558
Source: Rummagene, which extracts columns of genes from supplementary tables. Genes are given as human symbols even where the study used another organism, and not in the table's order.

Column: 13073_2018_606_MOESM2_ESM.xlsx-Table_S1-Unnamed_3
Caption: A total of 87 protein-coding genes were within the structural variant boundaries (Additional file **2**)  Table S1. List of genes present in P1, P2, P3 and P4 cxSVs). Table S2. Complex SVs breakpoint details) (XLSX 32 kb)
Genes (96): ACAT2 AFDN AGPAT4 AKAP12 ARID1B BEND2 C6orf118 C6orf120 CCDC170 CCR6 CDKL5 CEP43 CEP78 CLDN20 CNKSR3 CNST COX20 DACT2 DCPH1 DESI2 DLL1 DRC8 DYNLT1 DYNLT2 ERMARD ESR1 EZR FAM120B FBXO5 FNDC1 FRMD1 GPR31 GTF2H5 HNRNPU IGF2R IPCEF1 KIF25 KIF26B LPA MAP3K4 MAS1 MPC1 MRPL18 MTRF1L MYCT1 NOX3 OPRM1 PACRG PDCD2 PDE10A PHF10 PLG PNLDC1 PRKN PRR18 PSMB1 QKI RAI2 RGS17 RMND1 RNASET2 RPS6KA2 RSPH3 SCAF8 SCML2 SDIM1 SERAC1 SFT2D1 SLC22A1 SLC22A2 SLC22A3 SMOC2 SMYD3 SNX9 SOD2 SYNE1 SYNJ2 SYTL3 TAGAP TBP TBXT TCP1 TFB1M TFB2M THBS2 TIAM2 TMEM181 TMEM242 TTLL2 TULP4 UNC93A VIP WDR27 WTAP ZBTB2 ZDHHC14
